Source: Rummagene, which extracts columns of genes from supplementary tables. Genes are given as human symbols even where the study used another organism, and not in the table's order.

Genes (9): HCN2, KCNA1, KCNH2, KCNQ1, PRRT2, RYR2, SCN1A, SCN5A, SCN8A
Column: v1.xml-Table_1-GENE

Paper: PMC3989471
